Paper: PMC9548593
Gene lists read by software from the paper's tables and supplementary files (Rummagene). Names were converted to human gene symbols, whatever the organism studied; row order is not kept.

Column: Table_1.xlsx-S4-Sumplementary_Table_S4_Details_of_potential_antigens_in_breast_cancer
Caption: Click here for additional data file
Genes (1351): A2M, ABCC4, ACKR1, ACKR2, ACKR3, ACKR4, ACO1, ACTA1, ACTG1, ACVR1B, ACVR1C, ACVR2A, ACVR2B, ACVRL1, ADA2, ADAR, ADCYAP1R1, ADIPOQ, ADIPOR1, ADIPOR2, ADM, ADM2, ADRB1, ADRB2, ADRM1, AEN, AGER, AGRP, AGT, AGTR1, AGTR2, AHNAK, AIMP1, AKT1, AKT2, AKT3, ALB, AMBN, AMELX, AMH, AMHR2, ANGPT1, ANGPT4, ANGPTL1, ANGPTL2, ANGPTL3, ANGPTL4, ANGPTL5, ANGPTL6, ANGPTL7, ANOS1, ANXA6, AP3B1, APLN, APLNR, APOBEC3A, APOBEC3C, APOBEC3F, APOBEC3G, APOBEC3H, APOD, APOH, APOM, AQP9, AR, ARAF, AREG, ARG2, ARRB1, ARTN, AVP, AVPR1A, AVPR1B, AVPR2, AZGP1, AZU1, B2M, BACH2, BCL10, BCL3, BDNF, BECN1, BID, BIRC5, BLNK, BMP1, BMP10, BMP15, BMP2, BMP3, BMP4, BMP5, BMP6, BMP7, BMP8A, BMP8B, BMPR1A, BMPR1B, BMPR2, BPHL, BPI, BPIFA1, BPIFA2, BPIFA3, BPIFB1, BPIFB2, BPIFB3, BPIFB4, BPIFB6, BPIFC, BRAF, BRD8, BST2, BTC, BTK, C3, C3AR1, C5, C5AR1, C5AR2, C8G, CACYBP, CALCA, CALCB, CALCR, CALCRL, CALR, CAMP, CANX, CARD11, CASP3, CAT, CBL, CBLB, CBLC, CCK, CCL1, CCL11, CCL13, CCL14, CCL15, CCL16, CCL17, CCL18, CCL19, CCL2, CCL20, CCL21, CCL22, CCL23, CCL24, CCL25, CCL26, CCL27, CCL28, CCL3, CCL3L1, CCL3L3, CCL4, CCL4L1, CCL4L2, CCL5, CCL7, CCL8, CCN1, CCN2, CCN3, CCR1, CCR10, CCR3, CCR4, CCR5, CCR6, CCR7, CCR8, CCR9, CCRL2, CD14, CD19, CD1A, CD1B, CD1C, CD1D, CD1E, CD209, CD22, CD244, CD247, CD28, CD320, CD3D, CD3E, CD3G, CD4, CD40, CD40LG, CD48, CD70, CD72, CD74, CD79A, CD79B, CD81, CD86, CD8A, CD8B, CDC42, CDH1, CDK4, CDNF, CELA1, CER1, CETP, CGA, CGB1, CGB2, CGB3, CGB5, CGB7, CGB8, CHGA, CHGB, CHIT1, CHP1, CHP2, CHUK, CIITA, CKLF, CLCF1, CLDN4, CLEC11A, CLEC4M, CMA1, CMKLR1, CMTM1, CMTM2, CMTM3, CMTM4, CMTM5, CMTM6, CMTM7, CMTM8, CNTF, CNTFR, COLEC10, COLEC12, CORT, CR2, CRABP1, CRABP2, CREB1, CRH, CRHR1, CRHR2, CRIM1, CRIPTO, CRIPTO3, CRLF1, CRLF2, CRLF3, CRP, CSF1, CSF1R, CSF2, CSF2RA, CSF2RB, CSF3, CSF3R, CSH1, CSH2, CSHL1, CSK, CSPG5, CSRP1, CST4, CTF1, CTLA4, CTSB, CTSE, CTSG, CTSL, CTSS, CX3CL1, CX3CR1, CXCL1, CXCL10, CXCL11, CXCL12, CXCL13, CXCL14, CXCL16, CXCL17, CXCL2, CXCL3, CXCL5, CXCL6, CXCL8, CXCL9, CXCR1, CXCR2, CXCR3, CXCR4, CXCR5, CXCR6, CYBB, CYLD, CYSLTR1, CYSLTR2, DAXX, DCD, DCK, DDX17, DEFA1, DEFA1B, DEFA3, DEFA4, DEFA5, DEFA6, DEFB1, DEFB103A, DEFB103B, DEFB104A, DEFB104B, DEFB105A, DEFB105B, DEFB106A, DEFB106B, DEFB107A, DEFB107B, DEFB108B, DEFB110, DEFB112, DEFB113, DEFB114, DEFB115, DEFB116, DEFB118, DEFB119, DEFB121, DEFB123, DEFB124, DEFB125, DEFB126, DEFB127, DEFB128, DEFB129, DEFB130A, DEFB130B, DEFB131A, DEFB131B, DEFB132, DEFB134, DEFB135, DEFB136, DEFB4A, DEFB4B, DES, DHX58, DKK1, DLL4, DMBT1, DUOX1, DUOX2, EBI3, ECD, ECPAS, EDN1, EDN2, EDN3, EDNRA, EDNRB, EED, EGF, EGFR, EIF2AK2, ELANE, ELAVL1, ELN, ENDOU, ENG, EPGN, EPO, EPOR, EPPIN, ERAP1, ERAP2, EREG, ESM1, ESR1, ESR2, ESRRA, ESRRB, ESRRG, F2R, F2RL1, FABP12, FABP2, FABP3, FABP4, FABP5, FABP6, FABP7, FABP9, FAM3B, FAM3C, FAM3D, FAS, FASLG, FCER1G, FCGR2B, FCGR3A, FCGR3B, FCGRT, FCN2, FGA, FGF1, FGF10, FGF11, FGF12, FGF13, FGF14, FGF16, FGF17, FGF18, FGF19, FGF2, FGF20, FGF21, FGF22, FGF23, FGF3, FGF4, FGF5, FGF6, FGF7, FGF8, FGF9, FGFR1, FGFR2, FGFR3, FGFR4, FGFRL1, FGR, FIGNL2, FLT1, FLT3, FLT3LG, FLT4, FOS, FPR1, FPR2, FSHB, FSHR, FURIN, FYN, GAL, GALP, GALR2, GALR3, GAST, GBP2, GCG, GCGR, GDF1, GDF10, GDF11, GDF15, GDF2, GDF3, GDF5, GDF6, GDF7, GDF9, GDNF, GFAP, GH1, GH2, GHR, GHRH, GHRHR, GHRL, GHSR, GIP, GIPR, GKN1, GLP1R, GLP2R, GMFB, GMFG, GNAI1, GNLY, GNRH1, GNRH2, GNRHR, GPER1, GPHA2, GPHB5, GPI, GPR17, GPR32, GPR33, GRAP2, GRB2, GREM1, GREM2, GRK2, GRN, GRP, GSK3B, GUCA2A, GZMB, HAMP, HBEGF, HCK, HCST, HDAC1, HDGF, HDGFL3, HFE, HGF, HJV, HLA-A, HLA-B, HLA-C, HLA-DMA, HLA-DMB, HLA-DOA, HLA-DOB, HLA-DPA1, HLA-DPB1, HLA-DQA1, HLA-DQA2, HLA-DQB1, HLA-DRA, HLA-DRB1, HLA-DRB3, HLA-DRB4, HLA-DRB5, HLA-E, HLA-F, HLA-G, HMGB1, HMOX1, HNF4A, HNF4G, HRAS, HRG, HSP90AA1, HSP90AB1, HSPA1A, HSPA1B, HSPA1L, HSPA2, HSPA4, HSPA5, HSPA6, HSPA8, HTN1, HTN3, HTR1A, HTR3A, HTR3B, HTR3C, HTR3D, HTR3E, IAPP, ICAM1, ICAM2, ICOS, IDO1, IFI30, IFIH1, IFITM1, IFNA1, IFNA21, IFNA4, IFNB1, IFNE, IFNL3, IFNLR1, IGK, IGL, IKBKB, IKBKE, IKBKG, IL10, IL10RA, IL10RB, IL11, IL11RA, IL12A, IL12B, IL12RB1, IL12RB2, IL13, IL13RA1, IL13RA2, IL15, IL15RA, IL16, IL17A, IL17B, IL17C, IL17D, IL17F, IL17RA, IL17RB, IL17RC, IL17RD, IL17RE, IL18, IL18R1, IL18RAP, IL19, IL1A, IL1B, IL1R1, IL1R2, IL1RAP, IL1RN, IL2, IL20, IL20RA, IL20RB, IL21, IL21R, IL22, IL22RA1, IL22RA2, IL23A, IL23R, IL24, IL25, IL26, IL27, IL27RA, IL2RA, IL2RB, IL2RG, IL3, IL31, IL31RA, IL32, IL33, IL33R, IL34, IL36A, IL36B, IL36G, IL36R, IL36RN, IL37, IL38, IL3RA, IL4, IL4R, IL5, IL5RA, IL6, IL6R, IL6ST, IL7, IL7R, IL9, IL9R, ILK, INHA, INHBA, INHBB, INHBC, INHBE, INPP5D, INS, INS-IGF2, INSL3, INSL4, INSL5, INSL6, INSR, IREB2, IRF1, IRF3, IRF5, IRF7, IRF9, ISG15, ISG20, ISG20L2, ITGAL, ITGAV, ITGB2, ITK, JAG1, JAG2, JAK1, JAK2, JUN, JUND, KCNH2, KDR, KIR2DL1, KIR2DL2, KIR2DL3, KIR2DL4, KIR2DL5A, KIR2DS1, KIR2DS3, KIR2DS4, KIR2DS5, KIR3DL1, KIR3DL2, KIR3DL3, KITLG, KL, KLKB1, KLRC1, KLRC2, KLRC3, KLRC4, KLRD1, KLRK1, KNG1, KRAS, LACRT, LALBA, LANCL1, LAT, LBP, LCK, LCN1, LCN10, LCN12, LCN15, LCN2, LCN6, LCN8, LCN9, LCNL1, LCP2, LEAP2, LECT2, LEFTY1, LEFTY2, LEP, LEPR, LGMN, LGR4, LGR5, LGR6, LHB, LHCGR, LIF, LIFR, LILRB3, LIMS1, LMBR1, LMBR1L, LOC102723407, LOC102724971, LPA, LRP1, LRSAM1, LTA, LTB, LTB4R, LTB4R2, LTBP1, LTBP2, LTBP3, LTBP4, LTBR, LTF, LYN, LYZ, MALT1, MANF, MAP2K1, MAP2K2, MAP3K14, MAP3K8, MAPK1, MAPK14, MAPK3, MAPK8, MAPT, MARCO, MASP1, MASP2, MAVS, MBL2, MC1R, MC2R, MC3R, MC4R, MCHR1, MCHR2, MDK, MET, MIA, MICA, MICB, MIF, MLN, MLNR, MMP12, MMP9, MPL, MPO, MR1, MSR1, MSTN, MTNR1A, MTNR1B, MUC4, MUC5AC, MX1, MX2, MYDGF, NAMPT, NCK1, NCK2, NCOR2, NCR1, NCR2, NCR3, NDP, NDRG1, NEDD4, NENF, NEO1, NFAT5, NFATC1, NFATC2, NFATC3, NFATC4, NFKB1, NFKBIA, NFKBIB, NFKBIE, NFKBIZ, NFYA, NFYB, NFYC, NGF, NGFR, NLRX1, NMB, NMBR, NOD1, NOD2, NODAL, NOS1, NOS2, NOX1, NOX3, NOX4, NOX5, NPFF, NPPA, NPPB, NPPC, NPR1, NPR3, NPY, NR0B1, NR0B2, NR1D1, NR1D2, NR1H2, NR1H3, NR1H4, NR1I2, NR1I3, NR2C1, NR2C2, NR2E1, NR2E3, NR2F1, NR2F2, NR2F6, NR3C1, NR3C2, NR4A1, NR4A2, NR4A3, NR5A1, NR5A2, NR6A1, NRAS, NRG1, NRG2, NRG3, NRG4, NRP1, NRP2, NRTN, NTF3, NTF4, NTS, NUDT6, OAS1, OASL, OBP2A, OBP2B, OGFR, OGN, OLR1, OPRD1, OPRK1, OPRL1, OPRM1, ORM1, ORM2, OSGIN1, OSM, OSMR, OSTN, OXT, OXTR, PAEP, PAK1, PAK2, PAK3, PAK4, PAK5, PAK6, PCSK1, PCSK2, PDCD1, PDF, PDGFA, PDGFB, PDGFC, PDGFD, PDGFRA, PDGFRB, PDGFRL, PDIA2, PDIA3, PDK1, PDYN, PENK, PF4, PF4V1, PGC, PGF, PGLYRP1, PGLYRP2, PGLYRP3, PGLYRP4, PGR, PGRMC2, PI15, PI3, PIK3CA, PIK3CB, PIK3CD, PIK3CG, PIK3R1, PIK3R2, PIK3R3, PIK3R5, PLA2G2A, PLAAT4, PLAU, PLAUR, PLCG1, PLCG2, PLSCR1, PLTP, PLXNA1, PLXNA2, PLXNA3, PLXNA4, PLXNB1, PLXNB2, PLXNB3, PLXNC1, PLXND1, PMCH, PML, PMP2, PNOC, POMC, PPARA, PPARD, PPARG, PPBP, PPIA, PPP3CA, PPP3CB, PPP3CC, PPP3R1, PPP3R2, PPP4C, PPY, PRDX1, PRDX2, PRF1, PRKCA, PRKCB, PRKCG, PRKCQ, PRL, PRLH, PRLHR, PRLR, PROC, PROCR, PROK1, PROK2, PRTN3, PSMB8, PSMC1, PSMC2, PSMC3, PSMC4, PSMC5, PSMC6, PSMD1, PSMD10, PSMD11, PSMD13, PSMD14, PSMD2, PSMD3, PSMD4, PSMD5, PSMD6, PSMD7, PSMD8, PSME1, PSME2, PSME3, PSPN, PTAFR, PTGDR, PTGDR2, PTGDS, PTGER1, PTGER2, PTGER3, PTGER4, PTGFR, PTGS2, PTH, PTH1R, PTH2, PTH2R, PTHLH, PTK2, PTK2B, PTN, PTPN11, PTPN6, PTPRC, PTX3, PYY, QRFP, R3HDML, RABEP1, RABEP2, RAC1, RAC2, RAC3, RAET1E, RAET1G, RAET1L, RAF1, RARA, RARB, RARG, RASGRP1, RASGRP3, RBP1, RBP2, RBP4, RBP5, RBP7, REG1A, REG3G, RELA, RELB, RETN, RETNLB, RFX5, RFXANK, RFXAP, RHOA, RIGI, RLN1, RLN2, RLN3, RNASE2, RNASE3, RNASE7, RNASEL, ROBO1, ROBO2, ROBO3, RORA, RORB, RORC, RSAD2, RXFP1, RXFP2, RXFP3, RXRA, RXRB, RXRG, S100A1, S100A10, S100A11, S100A12, S100A13, S100A14, S100A16, S100A2, S100A3, S100A5, S100A6, S100A7, S100A7A, S100A8, S100A9, S100B, S100G, S100P, S100Z, S1PR1, S1PR2, SAA1, SAA2, SBDS, SCG2, SCGB3A1, SCT, SCTR, SDC1, SDC2, SDC3, SDC4, SECTM1, SEM1, SEMA3A, SEMA3B, SEMA3C, SEMA3D, SEMA3E, SEMA3F, SEMA3G, SEMA4A, SEMA4B, SEMA4C, SEMA4D, SEMA4F, SEMA4G, SEMA5A, SEMA5B, SEMA6A, SEMA6B, SEMA6C, SEMA6D, SEMA7A, SEMG1, SEMG2, SEPTIN7, SERPINA3, SERPIND1, SFTPA1, SFTPA2, SFTPD, SH2D1A, SH2D1B, SH3BP2, SHC1, SHC2, SHC3, SHC4, SKIC2, SLC10A2, SLC11A1, SLC22A17, SLC29A3, SLC40A1, SLIT1, SLIT2, SLPI, SLURP1, SOCS1, SOCS3, SOD1, SORT1, SOS1, SOS2, SP1, SPAG11A, SPAG11B, SPINK5, SPP1, SRC, SST, SSTR1, SSTR2, SSTR5, STAB2, STAT1, STAT3, STC1, STC2, STING1, SYK, SYTL1, TAC1, TACR1, TAFA1, TAFA2, TAFA3, TAFA4, TAFA5, TANK, TAP1, TAP2, TAPBP, TAPBPL, TBK1, TCF7L2, TCHHL1, TEC, TEK, TFR2, TFRC, TG, TGFA, TGFB1, TGFB2, TGFB3, TGFBR1, TGFBR2, TGFBR3, THBS1, THPO, THRA, THRB, TIE1, TINAGL1, TK2, TKFC, TLR1, TLR2, TLR3, TLR4, TLR7, TLR8, TMPRSS6, TMSB10, TMSB15A, TMSB15B, TMSB4X, TMSB4Y, TNC, TNF, TNFAIP3, TNFRSF10A, TNFRSF10B, TNFRSF10C, TNFRSF10D, TNFRSF11A, TNFRSF11B, TNFRSF12A, TNFRSF13B, TNFRSF13C, TNFRSF14, TNFRSF17, TNFRSF18, TNFRSF19, TNFRSF1A, TNFRSF1B, TNFRSF21, TNFRSF25, TNFRSF4, TNFRSF6B, TNFRSF8, TNFRSF9, TNFSF10, TNFSF11, TNFSF12, TNFSF13, TNFSF13B, TNFSF14, TNFSF15, TNFSF18, TNFSF4, TNFSF8, TNFSF9, TOR2A, TPM2, TPT1, TRAF3, TRH, TRHR, TRIM22, TRIM27, TRIM5, TRPC4AP, TSHB, TSHR, TSLP, TUBB3, TXK, TXLNA, TYK2, TYMP, TYROBP, UBR1, UBXN1, UCN, UCN2, UCN3, ULBP1, ULBP2, ULBP3, UMODL1, UNC93B1, UTS2, UTS2B, VAV1, VAV2, VAV3, VCAM1, VDR, VEGFA, VEGFB, VEGFC, VEGFD, VGF, VIM, VIP, VIPR1, VIPR2, VTN, WFDC2, WFIKKN1, WNT5A, XCL1, XCL2, XCR1, ZAP70, ZC3HAV1, ZC3HAV1L, ZYX

Column: Table_1.xlsx-S5-Sumplementary_Table_S5_OS_RFS_DFI_PFI_predictive_value_of_281_immune-related_genes_using_univariate_Cox_regression_analysis
Caption: Click here for additional data file
Genes (147): ACKR3, ADRB1, AIMP1, AMH, APOBEC3F, APOBEC3G, APOD, BCL3, CCL17, CCL19, CCL22, CCL25, CCL5, CD19, CD1B, CD1C, CD1E, CD247, CD3D, CD3E, CD3G, CD40, CD40LG, CD48, CD74, CD79A, CD79B, CD8A, CD8B, CIITA, CMTM4, CMTM8, CORT, CXCL1, CXCL13, CXCL14, CXCR3, CXCR6, DAXX, DCD, ESRRG, FABP6, FABP7, FASLG, FGF12, FLT3, FLT3LG, GBP2, GMFG, GRAP2, GZMB, HCST, HLA-DOB, HLA-DPB1, HLA-DQB1, HLA-F, HSP90AA1, HSPA2, HSPA8, ID1, IGL, IL10, IL12B, IL17B, IL18, IL18RAP, IL24, IL27, IL27RA, IL2RG, IL33, IL7R, IRF1, IRF7, ITK, JAK2, KLRC1, LAT, LCK, LTB, LTF, MIA, MID1, NCOR2, NDRG1, NFKBIA, NFKBIE, NFKBIZ, NOS2, NPR3, NR1H3, NR1I3, NRG1, PDCD1, PGRMC2, PIK3CA, PLXNB1, PLXNB3, PLXND1, PSMB8, PSMD1, PSMD10, PSMD14, PSMD7, PSME1, PSME2, PTGER3, PTK2, PTPN6, RAC2, RAET1E, RAET1G, RELB, RFXANK, RORB, S100A5, S100B, SAA1, SCG2, SDC1, SEMA3B, SERPINA3, SFTPD, SH2D1A, SOCS1, SOCS3, STC2, TACR1, TAPBP, TAPBPL, TNFRSF13B, TNFRSF13C, TNFRSF14, TNFRSF17, TNFRSF18, TNFRSF8, TPT1, TSLP, UBXN1, ULBP1, ULBP2, UNC93B1, VAV3, VGF, XCL1, XCL2, ZAP70

Column: Table_1.xlsx-S5-Unnamed_6
Caption: Click here for additional data file
Genes (147): ACKR3, ADRB1, AIMP1, AMH, APOBEC3F, APOBEC3G, APOD, BCL3, CCL17, CCL19, CCL22, CCL25, CCL5, CD19, CD1B, CD1C, CD1E, CD247, CD3D, CD3E, CD3G, CD40, CD40LG, CD48, CD74, CD79A, CD79B, CD8A, CD8B, CIITA, CMTM4, CMTM8, CORT, CXCL1, CXCL13, CXCL14, CXCR3, CXCR6, DAXX, DCD, ESRRG, FABP6, FABP7, FASLG, FGF12, FLT3, FLT3LG, GATM, GBP2, GMFG, GRAP2, GZMB, HCST, HLA-DOB, HLA-DPB1, HLA-DQB1, HLA-F, HSP90AA1, HSPA2, HSPA8, ID1, IGL, IL10, IL12B, IL17B, IL18, IL18RAP, IL24, IL27, IL27RA, IL2RG, IL33, IL7R, IRF1, IRF7, ITK, JAK2, KLRC1, LAT, LCK, LTB, LTF, MIA, NCOR2, NDRG1, NFKBIA, NFKBIE, NFKBIZ, NOS2, NPR3, NR1H3, NR1I3, NRG1, PDCD1, PGRMC2, PIK3CA, PLXNB1, PLXNB3, PLXND1, PSMB8, PSMD1, PSMD10, PSMD14, PSMD7, PSME1, PSME2, PTGER3, PTK2, PTPN6, RAC2, RAET1E, RAET1G, RELB, RFXANK, RORB, S100A5, S100B, SAA1, SCG2, SDC1, SEMA3B, SERPINA3, SFTPD, SH2D1A, SOCS1, SOCS3, STC2, TACR1, TAPBP, TAPBPL, TNFRSF13B, TNFRSF13C, TNFRSF14, TNFRSF17, TNFRSF18, TNFRSF8, TPT1, TSLP, UBXN1, ULBP1, ULBP2, UNC93B1, VAV3, VGF, XCL1, XCL2, ZAP70

Column: Table_1.xlsx-S5-Unnamed_12; Table_1.xlsx-S5-Unnamed_18
Caption: Click here for additional data file
Genes (146): ACKR3, ADRB1, AIMP1, AMH, APOBEC3F, APOBEC3G, APOD, BCL3, CCL17, CCL19, CCL22, CCL25, CCL5, CD19, CD1B, CD1C, CD1E, CD247, CD3D, CD3E, CD3G, CD40, CD40LG, CD48, CD74, CD79A, CD79B, CD8A, CD8B, CIITA, CMTM4, CMTM8, CORT, CXCL1, CXCL13, CXCL14, CXCR3, CXCR6, DAXX, DCD, ESRRG, FABP6, FABP7, FASLG, FGF12, FLT3, FLT3LG, GBP2, GMFG, GRAP2, GZMB, HCST, HLA-DOB, HLA-DPB1, HLA-DQB1, HLA-F, HSP90AA1, HSPA2, HSPA8, ID1, IGL, IL10, IL12B, IL17B, IL18, IL18RAP, IL24, IL27, IL27RA, IL2RG, IL33, IL7R, IRF1, IRF7, ITK, JAK2, KLRC1, LAT, LCK, LTB, LTF, MIA, NCOR2, NDRG1, NFKBIA, NFKBIE, NFKBIZ, NOS2, NPR3, NR1H3, NR1I3, NRG1, PDCD1, PGRMC2, PIK3CA, PLXNB1, PLXNB3, PLXND1, PSMB8, PSMD1, PSMD10, PSMD14, PSMD7, PSME1, PSME2, PTGER3, PTK2, PTPN6, RAC2, RAET1E, RAET1G, RELB, RFXANK, RORB, S100A5, S100B, SAA1, SCG2, SDC1, SEMA3B, SERPINA3, SFTPD, SH2D1A, SOCS1, SOCS3, STC2, TACR1, TAPBP, TAPBPL, TNFRSF13B, TNFRSF13C, TNFRSF14, TNFRSF17, TNFRSF18, TNFRSF8, TPT1, TSLP, UBXN1, ULBP1, ULBP2, UNC93B1, VAV3, VGF, XCL1, XCL2, ZAP70
